Gene lists read by software from the paper's tables and supplementary files (Rummagene). Names were converted to human gene symbols, whatever the organism studied; row order is not kept.

Genes (8): NRAS NF1 ZNF214 CDKN2A TP53 PTCH1 HRAS BRAF
Column: 41598_2017_7487_MOESM4_ESM.xls-Munka1-Gene
Caption: Presence of cell line specific homozygous and heterozygous mutations in the TP53, PTCH**1**  Supplementary table 1

Genes (20): SETX CDK4 JAK2 TP63 RUNX1 A1CF PTEN ZNF384 JAK3 NF1 PTCH1 FGFR2 ABL2 BRAF MCF2 PAGE4 MYH2 TP53 EGFR APC
Column: 41598_2017_7487_MOESM6_ESM.xls-Calibration_sequencing_frequenc-Unnamed_1
Caption: Sequencing results of the A**3**  Supplementary table 3

Genes (22): TP53 BRAF PTCH1 MCF2 APC FLII CDK4 NLRP3 MYH2 NF1 EGFR SETX A1CF TP63 JAK2 RUNX1 ABL2 PAGE4 ZNF384 JAK3 FGFR2 PTEN
Column: 41598_2017_7487_MOESM5_ESM.xls-Mutation_info-Mutation_statistics; 41598_2017_7487_MOESM5_ESM.xls-A375_MEWO_calibration-Detected_frequencies_at_A375_and_MEWO_calibration_sequencing
Caption: mutations were selected in the BRAF, A1CF, NF1, TP53, EGFR and PTEN genes (Fig. **2**)  Supplementary table 2

Genes (23): NOTCH2 SETX FGFR2 PTCH1 PAGE4 MCF2 APC FLII NF1 A1CF MYH2 NLRP3 CDK4 TP63 JAK3 BRAF RUNX1 ZNF384 ABL2 PTEN TP53 JAK2 EGFR
Column: 41598_2017_7487_MOESM5_ESM.xls-SKMEL28_MEWO_calibration-Detected_frequencies_at_SK-MEL-28_and_MEWO_calibration_sequencing; 41598_2017_7487_MOESM5_ESM.xls-A375_MEWO_invasion-Unnamed_0; 41598_2017_7487_MOESM5_ESM.xls-SKMEL28_MEWO_invasion-Unnamed_0
Caption: mutations were selected in the BRAF, A1CF, NF1, TP53, EGFR and PTEN genes (Fig. **2**)  Supplementary table 2

Paper: PMC5544774
